Paper: PMC10859558
Gene lists read by software from the paper's tables and supplementary files (Rummagene). Names were converted to human gene symbols, whatever the organism studied; row order is not kept.

Column: mmc1.docx-0-Antibody
Genes (7): VEGFA, VCAM1, KDR, GAPDH, EGFR, AGO2, WDR4
